Paper: PMC2939551
Gene lists read by software from the paper's tables and supplementary files (Rummagene). Names were converted to human gene symbols, whatever the organism studied; row order is not kept.

Column: 1471-2407-10-460.nxml--Gene_Symbol
Caption: Fifteen genes were found to map to regions of LOH that were detected in >**3**  Integration of LOH and Gene Expression DataC1orf183KCND3GBP4HSPA1A /// HSPA1BALDH2PHKBCDH3CDH1ZNF331MYADMTTC28XBP1LONRF3ODZ1XPNPEP2
Genes (14): ALDH2, CDH1, CDH3, GBP4, INKA2, KCND3, LONRF3, MYADM, PHKB, TENM1, TTC28, XBP1, XPNPEP2, ZNF331

Column: 1471-2407-10-460-S6.XLSX-FINAL_GENES_WITH_CN-Gene_Symbol
Caption: have been detected in >5 tumors. The entire dataset is presented in Additional file **6**  Additional file 6Table S5: Copy number and Gene Expression Integration. The full data of copy number and genes showing concurrent loss/gain is presented. The tumors are identified that show the loss or gain/amplification and the expression value for each control and tumor sample are presented. These expression values have been converted to standardized gene expression values for control and tumor samples. These were obtained by averaging expression values for each probe set across all tumors so that the average is 0. Negative numbers indicate that the gene expression value is lower than the average and positive ones indicate higher expression  Click here for file
Genes (101): ADM, AGPAT2, ANGPT2, APOL4, ASB13, BSPRY, CAPN8, CCDC82, CCL13, CCL2, CCL4, CD24, CDK18, CFP, CHMP4C, CKMT2, CMA1, CRACD, CREBRF, CTSC, DAAM1, DCAF5, DLC1, EBF2, ELAPOR1, EPB41L4B, FAM174B, FCN1, GFRA2, GLUD2, GYG2, IGSF9, INPP5K, ISG20, JAK2, KCTD13, KIFC2, KLC3, LYVE1, MITF, MUC1, MYH1, NCF4, NEO1, NFIB, NLRP1, NNMT, NOTCH1, NR3C1, OLFM1, ORMDL3, PACSIN3, PAK6, PAQR4, PDE3B, PDE8B, PISD, PKMYT1, PLEKHG4B, PLN, POLR2L, PPARA, PRRG4, PRSS16, PTPRG, QKI, RAB17, RECQL4, RHOQ, ROGDI, RPL22L1, RPS6KA3, RXRA, S100A14, SACK1H, SCML1, SDR16C5, SHANK3, SIRAL1, SLC22A3, SORD, SOX4, SPATA9, SPSB1, SPTAN1, SSBP2, ST3GAL3, SV2A, TDRD5, TFAP2A, TMED3, TMED5, TOB2, TRPS1, TTC28, WSCD1, XPNPEP2, YAP1, ZBED3, ZDHHC3, ZNF213

Column: 1471-2407-10-460-S4.XLSX-SUPPLEMENTAL_TABLE_4_GENE_EXPRE-Gene_Symbol
Caption: altered expression between the tumor and control tissues. The majority of the alterations were 7**4**  Additional file 4Table S4: Gene Expression Data. Comparison of 16 IDC samples and 4 control breast tissues. The data was analyzed using a 2-way ANOVA and the list was generated using an Benjamini-Hochberg FDR of 0.05 and expression alterations >2-fold increases or decreases  Click here for file
Genes (604): ABCA1, ABCA9, ABCB5, ABCC9, ABCD2, ABHD5, ABL1, ACACB, ACADL, ACER3, ACSM5, ACTR1A, ACVR1C, ACVR2A, ADAMTS1, ADAMTS9, ADCY5, ADCY7, ADGRF5, ADH1C, ADH5, ADIPOR2, ADM, AGFG1, AIF1, ALDH2, ALDH3A2, ALDH4A1, ALKAL2, ALPK3, AMFR, ANG, ANGPT1, ANGPT2, ANK2, ANKRD54, ANO2, ANO3, AOC2, APOB, APOC1, APOL4, ARB2A, ARFGAP1, ARGLU1, ARHGAP24, ARHGEF10, ARID5B, ARL6IP5, ARRDC4, ASAH1, ASPH, ATP2A2, AZI2, BABAM2, BCAP29, BCKDHB, BCL2L2, BEX5, BHMT2, BICD2, BMP2, BMP6, BMX, BPNT2, BSPRY, BTNL9, C14orf180, C19orf12, C1QTNF2, C1QTNF7, C1orf116, C1orf159, C22orf39, CA4, CALCRL, CALHM5, CAPN8, CARD6, CARD8, CASKIN2, CASZ1, CCDC141, CCDC167, CCDC82, CCL13, CCL18, CCL2, CD24, CD302, CD36, CDADC1, CDC14B, CDC42BPA, CDC42EP3, CDCA2, CDCA7, CDH1, CDH3, CDKN2C, CDS1, CEP68, CES2, CETP, CFP, CHURC1, CIMAP1C, CKMT2, CLDN3, CLEC10A, CLEC4E, CLEC4G, CLIP4, CLPTM1, CLSTN1, CLSTN2, CLTCL1, CMA1, CNKSR2, CNOT3, COA1, COL4A1, COLEC11, COLEC12, COPE, CPA3, CPM, CPNE2, CRABP2, CREBL2, CREBRF, CRHBP, CRYAB, CSF2RA, CSN1S1, CSTF3, CTBP2, CTSC, CTTNBP2, CUTC, CYP2U1, CYYR1, DAAM1, DAB2, DCAF5, DDR2, DEFB132, DENND2A, DGAT2, DHDDS, DHX30, DIAPH2, DIP2C, DIS3, DYNLRB2, EBF2, EBF3, EBP, ECH1, EDNRB, EEPD1, EGR3, EHBP1, EID1, EIF1, EIF2S1, EIF4E3, EIF5A2, ELAPOR1, ELF3, EMP1, EMX2, ENC1, EPB41L2, EPB41L4B, EPB41L5, EPB42, ERAP1, ERBB3, ETFB, ETS2, EXOC7, EXOSC4, EYA4, FA2H, FAAP20, FAH, FAM107A, FAM110D, FAM149B1, FAM219B, FAM241A, FBXL6, FBXO31, FCHSD2, FCN1, FDFT1, FHL5, FIGN, FILIP1, FKBP5, FMO3, FOXN3, FYN, GABARAPL1, GALNT12, GALNT18, GBE1, GBP4, GFRA2, GFUS, GIPC2, GLIPR1, GLUD2, GLYAT, GNAI1, GNAZ, GNB2, GNG2, GPATCH11, GPBAR1, GPD1, GPER1, GPNMB, GRK3, GYG2, GYS2, HAS1, HBB, HBD, HBE1, HEPACAM, HES4, HGH1, HIC2, HIF3A, HIGD1B, HIVEP2, HOXA5, HOXA7, HRCT1, HS3ST2, HSDL2, HSPB7, IFNAR1, IGFBP5, IL6, INKA2, INO80B, INPP4B, IRAK3, IRX3, ITGB1BP1, ITGB8, ITM2B, ITSN1, JADE3, JAK1, JMJD1C, JMJD4, JUN, JUP, KANK1, KATNAL1, KCND3, KCNIP2, KCNK3, KCTD1, KDF1, KDR, KIF12, KIF13A, KIFC3, KLB, KLF6, KLHDC1, KRT8, LAMA4, LARP1B, LBP, LDHB, LDLR, LEPR, LGR4, LHX6, LIFR, LILRB1, LILRB2, LIMA1, LMBRD1, LONRF3, LRRC34, LRRC75A, LSR, LSS, LVRN, LYPLA2, MAMDC2, MAN1A1, MAN1C1, MANEAL, MAOA, MAP1LC3C, MAP3K8, MAP4K4, MAP7D3, MARCKSL1, MARK1, MAZ, MBD2, MBOAT7, MECOM, MEST, METTL26, MGST1, MGST3, MITF, MLXIPL, MMD, MMP28, MPC1, MPL, MRAP, MRAS, MREG, MRPL14, MS4A6A, MS4A7, MSMO1, MTARC1, MTARC2, MXRA7, MYADM, MYC, MYCBP2, MYH1, MYO16, MYO5A, MYOM1, MYRIP, NAALAD2, NADK, NCAM1, NDRG2, NECTIN2, NECTIN3, NEURL2, NFATC1, NFIA, NFIB, NIPSNAP3B, NLRP1, NLRP3, NMNAT2, NNAT, NR3C1, NR5A2, NRP1, NWD2, OSBPL1A, OSR2, OTUB1, OTUD1, P2RY12, PAK4, PALMD, PBLD, PCDH9, PDE3B, PDE8B, PDGFD, PDHA1, PDIA4, PDK4, PDZD2, PEPD, PEX13, PFKFB1, PGAP4, PGM5, PHF19, PHKB, PIK3R2, PINK1, PKD1L2, PLAAT5, PLAC9, PLCE1, PLCG2, PLIN2, PLN, PLPP3, PLS1, PPM1A, PPP2CB, PPP2R1B, PPP4C, PREX2, PRG4, PRKCSH, PRPF18, PRPS2, PRRG4, PRSS8, PRXL2A, PTEN, PTGER3, PTGFR, PTPRB, PTPRS, PTX3, PYGM, QKI, QSOX1, RAB15, RAB25, RAB3IP, RAB9A, RAMP2, RASGEF1B, RBMS1, RBPMS, RCAN1, RDH5, RETSAT, RGCC, RGN, RGS18, RGS5, RHOQ, RIMKLB, RNASE4, RNF125, RNF130, RNF157, RRAS2, RTN1, RTN4, S100B, S1PR1, SACK1H, SCAND1, SCARF1, SCD, SCN4A, SCN9A, SDC4, SEC62, SEL1L2, SELE, SEMA3C, SERPINA3, SGCG, SH3BP5, SH3D19, SH3GLB1, SHQ1, SHROOM4, SIK2, SIPA1L3, SIRAL1, SIRPA, SKAP2, SLC16A2, SLC16A7, SLC19A3, SLC1A2, SLC22A23, SLC22A3, SLC23A3, SLC25A16, SLC25A46, SLC29A4, SLC2A1, SLC35F1, SLC35G1, SLC35G2, SLC6A16, SLC7A10, SLCO1C1, SLIT2, SMG9, SMS, SNRNP40, SNRPB, SNTB2, SNX9, SOCS3, SOD2, SORBS1, SOS1, SOX17, SOX4, SPAG4, SPART, SPATA9, SPDEF, SPINT1, SPINT2, SPRY4, SPSB1, SPTBN1, SPTLC2, SPX, SRD5A1, SRSF5, ST14, ST3GAL3, ST6GALNAC3, STAMBPL1, STBD1, STK17B, STRADB, STX11, STX7, STXBP6, SWAP70, SYN2, SYNE1, SYNPO2, TACR1, TACSTD2, TCF7L2, TEAD1, TEAD4, TGFBR3, THRB, THSD4, THSD7B, THYN1, TIE1, TIFA, TLCD1, TLN2, TM4SF18, TM6SF1, TM7SF2, TMCC3, TMED3, TMED5, TMEM132A, TMEM160, TMEM170B, TMEM220, TMEM35A, TMEM54, TMOD1, TMT1A, TMT1B, TNFSF14, TNNC2, TNS1, TOMM34, TPK1, TPP1, TRHDE, TRIB3, TSEN54, TSLP, TSPAN13, TTC28, TTC39A, TUBA4A, TWIST2, UBE2E2, UGP2, URGCP, USP53, USP54, UTRN, VARS1, VDR, VIM, VIT, VLDLR, VPS28, VPS37A, VSTM4, VTI1B, WDFY3, WNT11, WSCD1, WTIP, XBP1, XPNPEP2, YAP1, ZBTB20, ZC3H12C, ZDHHC13, ZDHHC3, ZEB1, ZFAND5, ZFHX4, ZFP36, ZMYM2, ZMYM6, ZNF177, ZNF213, ZNF277, ZNF331, ZNF561, ZNF593, ZNF709, ZNF93
